Source: Rummagene, which extracts columns of genes from supplementary tables. Genes are given as human symbols even where the study used another organism, and not in the table's order.

Genes (16): KRT80, C4A, F2, PFN1, TMPRSS13, GP5, FCGR3B, THBS1, GP1BA, THBS2, HRNR, APCS, SAA4, IL1RAP, FGA, METTL18
Column: 41598_2020_Article_69271.nxml--Gene_symbol
Caption: We next filtered candidate proteins from 3**2**  Significant candidate proteins in FMHRNRMETTL18KRT80APCSC4AIL1RAPTMPRSS13FCGR3BFCGR3SAA4IGLV3-25GP5F2IGHV1-46IGHV1OR21-1IGHV1OR15-1IGLC2THBS2FGAGP1BAPFN1THBS1

Paper: PMC7378543
